Gene lists read by software from the paper's tables and supplementary files (Rummagene). Names were converted to human gene symbols, whatever the organism studied; row order is not kept.

Genes (8): ERBB2, TF, TNFRSF8, CD33, CD22, CD19, CD79B, CD38
Column: main.nxml-Table_2-Target

Paper: PMC12709979
